Source: Rummagene, which extracts columns of genes from supplementary tables. Genes are given as human symbols even where the study used another organism, and not in the table's order.

Genes (5): CCN2, FGFR3, HARS1, NRP2, PCM1
Column: v1.xml-Table_4-Gene_Symbol

Paper: PMC13560947
